Paper: PMC8297814
Gene lists read by software from the paper's tables and supplementary files (Rummagene). Names were converted to human gene symbols, whatever the organism studied; row order is not kept.

Column: pgen.1009652.s019.xlsx-S6_Table-Candidate_Gene
Caption: Table I in S1 Text, **S6 Table**  envGWAS significant SNPs and candidate genes.SNPs were significant when p < 1×10−5. Candidate genes are genes within < 10 kb of significant envGWAS SNPs. We report significant SNPs from all univariate and multivariate analyses for both continuous environmental variables and discrete environments in Red Angus, Simmental, and Gelbvieh populations.(XLSX)  Click here for additional data file
Genes (299): AARS2 ABAT ABCA10 ABCB1 ABCC9 ABTB2 ACTL6B ACTL8 ADAP2 ADD1 ADGRB3 ADK ADRB1 AHR ALG6 ANKRD40CL AP5M1 ARHGAP28 ARHGAP9 ARHGEF28 ASB15 ASB4 ATG4C B3GALNT1 BAD BBS1 BCAS3 BCKDK BLK BPHL C1QL4 CACNA1A CALB1 CCDC102B CCDC87 CCL25 CCS CCSER1 CD2BP2 CD36 CDH13 CDH18 CENPP CEP63 CEP95 CERS1 CFLAR CHD1L CHL1 CHTF18 CIAO3 CLN3 CNTN5 CNTNAP3 COBL COL14A1 COL1A1 COL5A2 COL6A3 COX10 CPEB3 CRMP1 CSMD1 CSTB CUL3 DCTN2 DGKG DHPS DHRS7B DLG2 DNAH10 DNAJB4 DNAJC4 DNMT1 DOP1A DPF3 DPP3 DPP6 DRC5 DSCAM ECM2 EFNA5 EFNB2 EIF3B EIF3G ELAVL1 ESRP2 EVC EVI5 EXOC5 EYA4 FBN2 FBXL7 FBXW10B FBXW9 FHIP1A FKBP2 FOXP1 FRMD4A FUBP1 FYN GADL1 GDF1 GLI1 GNG13 GOLM1 GORAB GORASP2 GPC5 GPR137 GRIA4 GRIP2 GSTCD GTF2IRD2 H3-5 HAGHL HMGCLL1 IAPP IFT22 IL12RB2 IL27RA IMPG1 INTS13 INTS6 ITGAL ITGB3BP ITPR2 JAKMIP1 KANSL1 KAT8 KCNC2 KCNJ12 KCNK4 KCNQ5 KDSR KIF22 LARGE1 LAT LCLAT1 LOXL4 LRMDA LRRC4C LRRC69 LUC7L3 LYN MACROD2 MAGI2 MAML2 MAPK10 MARK2 MAZ MBD6 MCCC2 ME1 MELK METTL22 MFSD1 MIA3 MIGA1 MISP3 MLYCD MRI1 MS4A8 MSANTD3 MSLN MTHFD1L MYH14 MYO16 NCAM2 NCOR2 NDUFA12 NFASC NFATC3 NLN NOL11 NOP14 NPAS3 NRAP NRG3 NUP205 OCA2 OR52B4 OR9G1 P2RY11 PAFAH1B1 PAGR1 PALM3 PARG PELI3 PIAS2 PLA2G12B PLAG1 PLCB3 PLCL2 PLXNA4 PMS1 PPP1R12A PPP1R14B PREX1 PRICKLE2 PRKACA PRKACB PRKG2 PRKN PRRT2 PSMC4 PTPN13 PTPRG QPRT RASGEF1B RBFOX1 RCOR2 RDX REV3L RGS6 RHBDL2 RIPK1 ROBO1 RPUSD1 RRP1 SAMD1 SCAND3 SCARB1 SDK1 SEMA3D SEMA3E SEMA6A SERPINB5 SESTD1 SFXN1 SGCA SGCD SIDT2 SLC25A21 SLC2A2 SLC35E4 SLC75A1 SLCO1A2 SMOC2 SMYD3 SNTB2 SNX13 SNX29 SNX31 SOX1 SPATA17 SPATS1 SPECC1 SPHKAP SPINDOC SPN SPNS1 SPPL3 SST STMP1 STXBP4 SULT4A1 SYT4 TANC2 TASP1 TBC1D1 TBC1D10B TBC1D2 TCN2 TENM3 TFR2 TGS1 THSD7A TMCO1 TMEFF2 TMEM11 TMEM132B TMEM132C TMEM68 TNFRSF17 TNPO2 TRAF3IP2 TRAPPC11 TRIM16 TROAP TRPM8 TUBB2A TULP3 UBE2E2 UBE3C UNC5C UPF1 USH2A USP22 USP43 UTP4 VEGFB VPS13B VWC2L YJU2B ZCCHC2 ZMIZ1 ZMYND8 ZNF93

Column: pgen.1009652.s015.xlsx-S5-Candidate_Gene
Caption: Fig 2A–2F, Tables 1 and **S2**  Summary statistics and candidate genes from significant GPSM SNPs for Red Angus, Simmental, and Gelbvieh populations.Variants are significant if GPSM q-value < 0.1. Genomic locations are reported based on coordinates from ARS-1.2 genome assembly. Candidate genes were assigned to a SNP if within 10 kb of a significant SNP.(XLSX)  Click here for additional data file
Genes (249): ACAD9 ACP1 ACP2 ADAMTS17 ADAMTSL1 ADORA1 ADRM1 AFMID ALKAL2 ALPK2 ANKMY1 AQP12B ARFGAP2 ARHGAP15 ASMT ATP1B3 ATP5F1B AURKC B3GALT1 BAZ2A BIRC5 BLOC1S1 C8G CA10 CABLES2 CD63 CEP170B CFAP263 CFAP298 CFAP92 CHI3L1 CHIC2 CHIT1 CLDN12 CLEC1A CLEC9A CLXN CPT2 CSF2RA CYP4A22 CYSLTR2 DAB1 DAPK2 DCAKD DCTN2 DDB2 DDIT3 DHCR24 DNAJC14 DOCK5 DUSP28 EAF1 EPHA6 ERBB3 ESYT1 EVX2 FANCL FARP2 FASTKD1 FBXL17 FBXL2 FBXW5 FHOD3 FOXE3 FOXN3 GIMAP8 GNRH1 GPR155 GPR35 GPX5 GPX6 GRM8 GTF2F2 GUCY1A2 HOXD12 HOXD13 HRH3 HSD17B7 HTR1F IFT25 IKZF4 IL3RA INO80D INTS6 ITGA11 ITGA6 ITGA7 ITPR2 KCNH8 KCNQ3 KCNQ5 KCTD4 KCTD9 KDM5B KHDRBS1 KIF16B KIF1A KIF26A KIT KLHL38 KLHL41 KPNA6 KRABD2 KRT40 KRTAP3-3 KSR2 LAMA5 LCN12 LNPK LRATD2 LRFN5 LRP2 LRRC7 MADD MAGEL2 MAGI2 MAML2 MATN2 MBD6 MBOAT1 MCC MEGF6 MKRN3 MMP19 MTREX MTSS1 MYBPH MYL6 MYL6B MYLK MYO16 MYO3B MYOG MYT1L NABP2 NACA NAV1 NDEL1 NDST3 NMT1 NMU NPAS3 NR1H3 OLIG1 OLIG2 OR10A7 OR10C1 OR10P1 OR5D14 OR5L1 OR5L2 ORMDL2 OSBPL2 OXR1 P2RY8 PA2G4 PACSIN3 PBX1 PCDH20 PCDH7 PCNA PCP4L1 PDE5A PIWIL2 PLPP1 PPFIA4 PPM1B PPP3CA PRIM1 PRPF3 PSMB1 PTGES3 PTPN13 QTMAN R3HDM2 RAB11FIP4 RAD51AP2 RALA RBBP8NL RBMS2 RDH5 RGS5 RHOU RNF139 RNF222 RNF41 RNPEPL1 RPL26 RPL30 RRM1 SCAND3 SDK1 SEMA3A SERPINA6 SERPINE3 SFT2D2 SH3YL1 SHOX SLC10A6 SLC24A3 SLC2A5 SLCO3A1 SMARCC2 SORCS1 SORCS3 SOWAHA SPIDR SUFU SYNJ1 SYT1 TATDN1 TBC1D8 TBKBP1 TBP TBX19 TDRD3 TENM4 TG TMEM117 TMEM132D TMEM135 TMEM18 TMEM230 TMEM235 TMEM39B TMEM65 TMT1B TNIP3 TRAF2 TTPA TUSC1 TUSC3 TXLNA UBP1 UNC5D URB1 UTF1 UTS2R VAV3 WASHC5 WWOX XKR4 ZC3H10 ZNF385B ZNF446 ZNF654 ZNF814 ZSCAN23 ZYG11A
